Paper: PMC11065211
Source: Rummagene, which extracts columns of genes from supplementary tables. Genes are given as human symbols even where the study used another organism, and not in the table's order.

Column: pone.0302109.s003.docx-0-Protein_biomarker
Genes (8): LTBP2 IGF2BP3 NNMT SLC3A2 MCM6 GALNT6 SLC7A5 NAMPT

Column: pone.0302109.s004.docx-0-Gene_symbol
Genes (89): PPP1R14A ABI3BP LINGO1 CAVIN2 FLNA RBPMS2 TNXB TGFB1I1 MYOCD NALF1 ACTG2 AOC3 TNS1 PLN TPM2 ATP2B4 ADCY5 DAPK1 OGN TM4SF4 NTN1 MYL9 KIF1A DNAJB5 NCAM1 NPR3 CALB1 AFF3 PPBP TACR2 CASQ2 TSPYL5 EGFL7 NIBAN1 JPH2 CCDC69 SLC29A4 TAGLN CSRP1 HSPB8 MIEN1 PDE2A KANK2 MAPK12 CNN1 LMOD1 PSD KCNMB1 C7 DES KCNMA1 GRB7 MYH11 MYOM1 PRELP RARA PSCA CALD1 FHL1 LIMS2 MSRB3 CLIP3 GNG7 PTGS1 NKX2-3 CAV1 PEG10 PGM5 SYNM PDLIM3 PPP1R12B SMTN SVIL SORBS1 NCS1 SPEG MYLK SLC30A2 SYNPO2 CFL2 PRIMA1 FLNC ANK2 SETBP1 NEGR1 GFRA1 MAPT TKTL1 ANGPTL1

Column: pone.0302109.s006.docx-0-
Genes (9): P4HA1 NNMT GALNT6 NAMPT SLC3A2 SLC7A5 IGF2BP3 MCM6 STAT1
